Gene lists read by software from the paper's tables and supplementary files (Rummagene). Names were converted to human gene symbols, whatever the organism studied; row order is not kept.

Genes (59): ABL1 ANKRD17 APEX1 ATM ATP23 ATR ATRX B2M BRCA1 CCNH CDK7 CHEK1 CHEK2 CIB1 CRY1 DDB1 DDIT3 ERCC1 EXO1 FANCG FEN1 GADD45A GTF2H1 GTF2H2 GTSE1 HPRT1 HUS1 IGHMBP2 IP6K3 MAPK12 MBD4 MLH3 MNAT1 MPG MSH3 NBN PCNA PMS1 PMS2 PNKP PPP1R15A PRKDC RAD17 RAD18 RAD21 RAD51 RAD51B RAD9A REV1 SESN1 SUMO1 TP53 TP73 TREX1 XPA XPC XRCC1 XRCC2 XRCC3
Column: v1.xml-Table_1-Gene_Symbol

Paper: PMC4259818
